Gene lists read by software from the paper's tables and supplementary files (Rummagene). Names were converted to human gene symbols, whatever the organism studied; row order is not kept.

Genes (32): ABCA1, ALOX5AP, C3, CAMP, CCL20, CCL3, CD274, CEBPD, CIITA, CP, CSF1R, CTSK, CXCL1, CXCL2, F10, GSDMD, GSDME, HP, IL10, IL23A, IL6, MT-CO2, NOS2, NOX1, PTX3, S100A8, S100A9, SERPINB2, TLR4, TLR8, TLR9, TNFAIP6
Column: fimmu-16-1650161.nxml-Table_2-Gene

Paper: PMC12450702
